Paper: PMC8634761
Source: Rummagene, which extracts columns of genes from supplementary tables. Genes are given as human symbols even where the study used another organism, and not in the table's order.

Column: Table_3.xlsx-result_DEGs_sequencing_facility-Gene
Caption: S2. We generated an average of ~4 million read pairs for each patient (see **Table S3**)  Differentially expressed genes for the comparison of severely versus mildly affected COVID-19 patients two weeks after infection  Click here for additional data file
Genes (31): RGS1, SKIL, STMN1, CISH, PLK3, RGCC, PCNA, CLSPN, LMNA, ZFP36, CKS2, DUSP4, SAMSN1, SMAD7, MKI67, OASL, TK1, TUBA4A, CXCR3, H3C2, GADD45A, TYMS, CDKN1A, RGS16, IFI27, PLEKHF1, PDE4B, FAM43A, PIM1, BHLHE40, SOCS1
